Source: Rummagene, which extracts columns of genes from supplementary tables. Genes are given as human symbols even where the study used another organism, and not in the table's order.

Genes (5): ATP5PF F2 F3 F5 UCN3
Column: pharmaceutics-10-00197.nxml--Formulation_Code
Caption: which was 2.38 times higher than that of drug solution as shown as in **Table 3**  Transcorneal permeation parameters of different formulae, n = 3F1F2F3F4F5F6Drug sol.

Paper: PMC6321274
